Paper: PMC9710780 (part 3 of 3)
Gene lists read by software from the paper's tables and supplementary files (Rummagene). Names were converted to human gene symbols, whatever the organism studied; row order is not kept.

Column: pone.0278155.s001.xlsx-Down-reg_DEG-Mic
Genes (59): SNAP25, MRC2, AOAH, DOCK8, ANKRD44, GNG7, LRP1B, TNRC18, ARHGAP22, SHTN1, DSCAM, TBC1D22A, JAZF1, HTRA1, EVL, SPNS2, ST6GAL1, TTC28, KCNQ3, TBXAS1, LY86, RYR2, ST6GALNAC3, SEMA4D, MCF2L, P3H2, ANK3, ATP2C1, AZIN2, ZNRF2, SPARCL1, CSF1R, CADM2, TIAM1, PLCB1, KHDRBS3, PCDH9, SREBF2, ITGAX, MAGI2, IL6ST, SFMBT2, RERE, ITM2B, MAP4K4, ARHGAP32, RGS10, RYR1, GSN, CNTNAP2, FMNL3, ADGRB3, ITGAM, KCNQ1, SYT1, ENTPD1, SORL1, BCAR3, MEF2A

Column: pone.0278155.s001.xlsx-Down-reg_DEG-Endo
Genes (95): PRKN, CPQ, PPP1R12A, SLC26A3, PHLPP1, ZNF385B, PALD1, NEBL, ANKRD44, SH3D19, PDZD2, TNRC6A, PHKB, PREX2, SLC6A13, TPCN1, RERG, METTL15, PTN, AKT3, MOB3B, RNF220, DGKG, PRDM6, CENPP, RAPGEF5, PSPC1, CIRBP, ST3GAL6, LAMA2, SLC6A1, ITIH5, SESN3, TBX18, RCSD1, SASH1, ZBTB20, CHD9, SUPT3H, SLC25A13, FRMD6, ATG7, MYCBP2, LAMC3, SLC1A3, SOX5, DLC1, ABCG2, GPC5, TIMP3, SPATA6, SCARB1, ARHGAP29, PTPRK, PLCB4, KLHL5, ANO10, PDGFRB, PTEN, TTC14, ADK, GHR, UACA, ACYP2, RBMS3, MAP2, SLC20A2, TLE1, MLLT3, NFASC, COMMD10, CDH6, EXOC4, PRKG1, KIF13A, ABCA10, LRCH3, SPARCL1, RAPH1, COLEC12, SOBP, PLCE1, ZNF532, EPS8, ROCK1, ELMO1, NKD1, LHFPL6, MTSS1, DCN, QKI, CYTH3, FOXO3, ATP1A2, COL4A3

Column: pone.0278155.s001.xlsx-Up-reg_DEG-Ex-NRGN
Genes (163): TCEAL1, TSHZ2, PRKAR1B, POU6F2, UBE2QL1, PODXL2, ANKRD30BL, TRHDE, RRAGA, APOO, ZNF148, BRAF, RCAN2, ARIH1, PPM1E, BCL11A, FRMPD4, COX6B1, ARHGAP26, RPL28, SPIN1, ATP5MJ, COPRS, ATP5MK, MAP3K10, FARS2, DGKZ, VAPA, AGFG1, TPI1, KCNQ5, ZDBF2, PTGES3, NDFIP2, WASF1, BMPR2, COX4I1, GIPC2, POM121C, CNTN5, METTL15, SMAD2, PCDH7, MAST4, IGF1R, COG5, HINT1, SEC62, NKAIN2, RPL27A, EIF1B, OAZ2, SYNGR1, TCEAL3, CNRIP1, KCNK1, CD83, CCSAP, KIF5C, TMSB10, DYNLRB1, GPALPP1, HPCA, PEA15, MORF4L1, ZYG11B, DPP8, KCNQ3, YWHAH, RSRP1, PTPRA, GRIP1, PHIP, PEBP1, PARM1, HNRNPM, ATP5F1D, PRKD1, RNF216, NCOR1, CRTC3, GGNBP2, H1-10, KIF1B, ATP5MC2, JUND, TNIK, SNCB, ARHGEF25, SNCA, GUCY1B1, MRPS5, GTF2I, NISCH, YWHAB, BOD1L1, UBE2B, RNF187, TACC1, UCHL1, NENF, RPL4, CGGBP1, NEGR1, CAMKV, DHFR, OSBPL6, PPIA, SMARCD3, RPS25, NDUFB2, AGPAT5, GFOD1, HSPA8, PTMS, ELAVL3, MAP4, ANAPC11, MAPK8IP3, PREPL, ETV5, MAP2, CIT, SEC23A, FRMD3, BMPER, GRM5, RIMS1, OSBPL8, EEA1, ELMOD1, FGF14, AP2M1, RBFOX1, RAB5B, DSTN, SYNE1, EIF3L, HCFC1R1, ST7, WDR47, NPTX1, DTNA, PPFIA2, LMO3, SYT7, PCM1, EPN2, PSTK, MPDZ, MAPK1, CAMKMT, PSME4, CACNA2D1, TMEM259, FRRS1L, MKLN1, MACROH2A1, HNRNPDL, GOLGB1, AK5, ZFAND5, LMO4

Column: pone.0278155.s001.xlsx-Up-reg_DEG-Ex-SZTR
Genes (873): DSCAML1, MACROD2, RHOT1, ZNF804A, FKBP3, KLHL1, BCL11B, RNF208, FER1L5, ARIH1, USP14, MAP4, GPC5, HDHD3, ZMAT3, ZNF555, SMAP1, DLG4, CLHC1, PDE6D, SLC38A1, ATG4B, CHST15, SLC8A1, CPOX, INA, FTL, NBAS, DENND4A, NAT9, ATP10D, NSD2, GNE, GTF2H2C, CNOT4, ANO4, MAPKBP1, C17orf67, EPDR1, NR2C2, C2CD2, SMG5, KIFAP3, SRSF4, BRPF3, MSH4, RET, UTP23, LSAMP, SIPA1L1, NDFIP2, SS18, NDUFAF2, DNAAF1, COL21A1, DYNC2H1, SETD5, TP53, LMBR1L, TRIM52, TP53BP1, JMJD6, UBA3, CCND3, WBP2NL, NAA16, TMEM161B, UBE2B, GALNT13, SACS, TNRC6C, XKR6, PTPN4, B3GALNT2, ZNF251, TCAF1, GPHRA, HYCC1, WASHC1, SLC35B4, GPR135, RNF145, SIK2, SPECC1, GLI4, GGA3, CAPRIN2, IQCE, FAXDC2, AKAP12, TBC1D4, ZNF706, RGMA, SERAC1, MAP1A, PPA2, PRPS1, CC2D2A, ADGRV1, OXNAD1, LARP4, NGLY1, ADNP, ROBO1, SRSF9, CFAP91, JDP2, LIG1, VPS29, CRACD, NAPG, HERC6, MITF, FBXO34, SKAP2, DNAJB6, PCP4L1, ANKLE2, LRRC23, ACBD5, PPP2CB, ADGRL3, RPGR, TRAP1, RHOA, SEZ6L2, ABRAXAS2, LRCH1, TRERF1, KIF26B, TDO2, ANKAR, FBXL20, PLD3, ATP1B3, EPHA7, MIA3, ANKRD26, ZRANB2, SCGB2B2, BEGAIN, DGKE, SUGT1, TXLNA, MAOB, ZNF385B, ANKDD1A, HSF5, C14orf132, UBXN2A, ZC3H8, DGKG, CRTAC1, GPR22, ARMC9, AK4, CPSF1, COLGALT2, KRABD5, LINC02210-CRHR1, RUNX1, ATP8A2, DDX3X, NF2, STAT5B, RAP1A, SUSD1, OXSR1, RFX3, WDR45B, NEFL, TWSG1, KCNA1, HOOK2, AGAP3, PRPS2, DGKD, GPRIN3, PRPSAP1, CTBP2, UBE2I, NUP35, CEP112, TUBG2, NFATC3, CNTN6, OSBPL8, TDRD3, STMP1, ADAMTSL3, NQO2, MYO9A, SULF2, ZFHX2, SNX29, FAM178B, CDH18, C3orf70, STIM2, DNAJB1, YARS1, DPY19L3, CRBN, ANKRD12, DACT3, SEMA6A, PDLIM7, PRKACB, H1-10, GAREM1, CLEC2L, ZDHHC11, TEX2, POGLUT1, EIPR1, KCNA2, ZDHHC21, SLC39A14, DENND1B, SPAG16, UBR2, SYNE2, WDR82, GIPC2, PLEKHA5, SSBP2, MORN4, KDM5A, ZDHHC3, CNTNAP2, RASA1, TFDP2, PAK2, ASIC2, ADAMTS2, ZMAT4, FLRT2, PMPCB, ZBTB18, URB1, TAF3, PCID2, ASAP2, TRIM13, CNTN2, PLCB4, CAPS2, CCDC30, ZFYVE28, WDR70, NEGR1, TAF6, PDCD6IP, MAST2, GOLPH3, HM13, TBCE, OSBPL3, ERC1, NCDN, PPP2R3A, AVEN, MAGI3, NEFH, PDSS2, ANKRD33B, TMEM132C, RPS6KA2, RBM45, LRPPRC, SPAG1, RASGRP2, POLN, PGK1, ANAPC16, ANKRD13A, AKAP19, RNF152, TIMM9, BTBD2, RAF1, HSPH1, BRD3, BCAS4, FOCAD, BRWD1, ATF7IP2, TAOK3, HSPD1, MATR3, UBL3, HDAC4, PTPRO, KPNA5, GATAD2A, NCK1, SMPD4, FHOD3, PRNP, NBPF1, HNRNPU, STIP1, AK3, TFEB, MIB1, AATF, DGLUCY, HBS1L, RPS6KC1, SNX1, GYS1, PCF11, SGSM1, RAB3IP, RAB21, BRWD3, RAP1GDS1, CCNH, GFM2, RB1, AP5M1, BAZ2B, SLC45A4, DDX3Y, PHLDA3, NCBP3, ATG101, SIRT7, GPBP1, CARMIL1, C12orf75, NDUFB6, CLNS1A, PDK3, NR6A1, GALNT8, ZNF701, PCNP, GMPS, MAPK1IP1L, DISC1, MIPOL1, TRRAP, LCOR, SLC22A14, IGLON5, COX19, SLC38A11, MYH14, LONP2, EPC2, TAF7, ANXA6, ANKRD29, PCNX4, LMNA, TMTC1, KIAA0232, NRP1, RIOK3, CDH20, CBLB, PKP4, ZC4H2, ZNF273, GMPR, PROS1, RBM12B, C1GALT1, SNAP91, RNF10, ABHD12, PDPK1, TUT7, SLC16A7, LINGO1, CADM2, ZNF26, ACTR3C, RRAS2, BUD23, RHBDL3, ZNF69, ADSS2, IL17D, BCL6, SEZ6L, RAB3C, PAQR3, RFX2, ZNF493, KLHL36, RABL2A, COTL1, GORASP2, TMTC2, ELK1, HDAC9, TSHZ3, MPHOSPH8, SUPT16H, RAB8B, NXN, RING1, SMYD4, NR1D2, TNFSF13B, BCO2, DST, SORCS2, VPS13A, KCTD20, MED9, PGM2L1, NXPE3, CFAP299, ARHGAP23, SLC35B2, DHFR, STOX2, PGBD1, SUPT3H, VAV2, ZBTB16, OSBPL6, GSKIP, LRRC9, SCAMP3, CSTF3, EIF3F, PCLO, GGA2, GSR, SHPRH, VPS53, SFI1, KLHL29, ELOVL6, RNF2, AP1AR, VAV3, FAM227A, CACYBP, ABCD4, MED24, DNM3, COMMD1, DENND5B, BOD1L1, LRP1, MAPK10, IL34, CADM1, FLOT1, SH3PXD2A, SLC5A8, ABHD13, ANKS1A, SKIC3, EXTL3, TENT4B, YWHAH, ABHD3, PCGF5, AP1M1, SLC35H1, PPHLN1, REPS1, GOLGA6L9, DLG3, CADPS, EXOC6B, EEPD1, SNX25, GALK2, CNTN1, PACS1, SYT11, SLC9A5, PRRT3, CA7, CMAS, ZNF638, KHDRBS1, SGPP2, RAB37, SIK3, FEM1B, SERBP1, LRRTM3, ANKRD11, AHCYL1, RPL41, BCAT1, SRGAP2, POLD3, HS3ST1, EFCAB5, SMAP2, CABLES1, MYO16, GALNT1, UBE2E2, TGS1, PIP5K1B, NIPBL, WTAP, EYA4, EIF4E1B, SORCS1, METTL2A, C9orf153, IQSEC1, ZNHIT6, SPG11, KHDRBS3, PCDH19, TCAF2, RPS4Y1, OLFM3, SRFBP1, MAMDC2, RDX, MKLN1, UGCG, TRIM8, ALG1, FAM13A, HEATR4, KLHL21, LUZP2, MT2A, FLT3, NR3C2, NEUROD2, ITPR1, CLIC5, NHS, MOCOS, PHF10, RSAD1, FAM135B, DUSP18, EIF1AX, ACBD3, POLR3G, TLE1, SLC25A18, PPP6R3, PPP4C, DRC8, TSHZ1, CLOCK, MFAP3L, EBF4, CAPZB, TPI1, ZBTB7A, MBNL1, PSMD12, KANSL1L, SLC6A13, SLC35F5, JAKMIP2, ZNF347, ITPR2, SGCE, CLASRP, PRKAB2, OVCH1, GFRA1, PAM, CACNA1C, DLGAP1, ZNF675, RHBDD2, VCP, LTBP3, MED21, SRD5A1, HDAC3, MGA, CACNA2D2, CHMP6, ARHGEF6, POR, EPM2AIP1, DCUN1D1, ATOSA, RUFY3, VSTM2B, FGF14, FGFR1OP2, CPEB1, TENM1, CNKSR2, PTGR1, B3GALT5, CDON, UVRAG, TRAPPC2, NFIB, MPDZ, CEP85, LRIG2, IL1RAPL1, PHF3, BRI3BP, PRUNE2, ANKRD16, IFT38, UBE2D3, ZNF202, DCTN5, IGF1R, ST8SIA1, ARMC5, HSPA12A, HPCAL1, EVI5, MBNL2, RTN1, DAZAP1, ZNF518A, PXDN, METTL25, LCA5, SLC43A2, LRRIQ1, MBOAT7, MBTD1, REPS2, NIM1K, RALYL, NLRX1, DAG1, GARRE1, ST13, TSPAN5, PKDCC, DDX6, MCU, GLG1, BID, HTR1E, CNKSR3, CHPT1, OSBPL1A, RTTN, APPBP2, RBL1, C2orf69, SIPA1L3, SORT1, FAM217B, KMT2C, CCDC178, DPF1, PCDH7, HIBCH, RUNDC3B, SLIT2, REV1, SP4, ZNF326, GPD1L, INSR, LUZP1, RFX7, CLIP1, HTR4, PTPRE, MLF1, DRG2, PUS10, PUS7L, HP1BP3, SESN3, CCDC124, ERMP1, LIMS1, NSFL1C, PAXBP1, LMO3, RRP7A, ZNF778, PLEKHA1, MAN2B2, NPAT, RIMS2, NAALAD2, WIPI1, RORA, DYNLL2, TCEAL9, USP2, ELAVL4, POM121C, IRS2, PCDH11X, HADHB, ABCA7, ASAP1, CUEDC1, ANO6, PSMD11, TYSND1, PDS5B, CPLX1, CACNG7, PDE4DIP, CSPP1, DPY19L2, AP4E1, LMLN, EPB41, PIGF, ATP2B3, TMEM230, PTBP3, SORCS3, RAD51B, SCAF11, RALGAPA2, LIMK1, SELENOO, AASDHPPT, NHSL1, LARP4B, CSMD3, FANK1, AFF3, KIF3C, BBS9, DLC1, CEP95, PSME4, NUFIP2, FAM20C, ZNF83, HS3ST4, STK35, BANP, PEAK1, PNPLA6, PLPPR5, MEGF9, YTHDF3, MEST, RAPGEF2, ZBTB1, ARHGAP5, ACSL4, DHX15, SLCO3A1, SLC26A4, PTCHD1, C1orf21, KCNQ5, KIF2A, TSPAN3, SAMTOR, CDC42BPA, KANTR, SEC22B, MCF2, RPS6KA5, EIF2B3, EIF2AK2, NUP93, LTBP1, RNF149, SP3, FGD4, TIAM1, SEM1, SYT1, MTM1, NSF, ABLIM1, PAICS, OSBPL2, CD99L2, KCNAB2, HMGB1, FARS2, KIZ, HIF1A, PURG, WARS1, MARK3, BNIP3L, ZNF680, ADPRHL1, HHAT, KRR1, ZNF445, VAMP1, HNRNPLL, SNPH, MRPS6, USP32, GTF2H2, CNTNAP3B, WDR26, RAB35, TOB1, MSI2, RNPS1, ITGAE, EPHA6, SLBP, C9orf72, LGMN, TIAM2, CAST, CERS6, SLC25A12, CEP126, FBXO32, ST3GAL6, ALOXE3, USP24, PTPA, MAP1B, SPOCK3, GRID2, TTBK2, RAB1B, PHLDB3, ZYG11B, RCC1, HS6ST2, POLK, GPHRB, ADRA1A, CRTC3, PALLD, RAMP1, EPB41L1, PHYHIPL, AHNAK2, ST8SIA6, POLR1D, WASF3, OSBPL7, RAB5B, PITPNC1, ADAM23, ESCO1, VOPP1, RASA3, ADAMTS17, PPP1R21, HERC3, TSGA10, FAIM2, SRPK1, PPARG, TRAFD1, XPO1, WDR35, ABR, BBIP1, CTTN, TUBA4A, ATP6V0E1, SPHKAP, ANAPC5, JAM3, SAT1, NRXN2, CBL

Column: pone.0278155.s001.xlsx-Up-reg_DEG-L23
Genes (144): KCND2, NCOA1, SORCS1, ARHGEF25, PDZRN4, RAPGEF2, SESN1, LMO3, H1-10, TFDP2, ADGRV1, KCNH7, SYT1, TCF4, RASD1, ATRNL1, SEMA3C, DGKB, GABRB1, CDH10, CLU, PDS5B, GPC5, TRHDE, SEMA6A, ROBO2, ZNF516, AMPH, PEA15, SPOCK3, SYNPR, GPM6A, MT-ND5, TIAM2, QKI, FKBP8, LAMA2, GDI1, ANO3, TMEM232, INPP4B, RPS6KC1, CDC42BPA, TJP1, ADAMTS2, GRM1, TLE4, SYN3, PHACTR2, MAPK8IP2, TNKS, CEMIP2, PRNP, PKP4, RALYL, GRK3, CNKSR2, OSBPL1A, MOXD1, DGKG, CDH18, HSPA1B, DNER, SATB2, PRKG1, DNAJB2, CBLN2, DKK3, ADGRL3, PLEKHA5, PRRT1, GRID2, GALNT16, LY6H, BAIAP2, EPHA7, GUCY1B1, FER, FAIM2, CADPS, CLVS2, USP47, AK5, MKLN1, TCF12, AFF3, ELK1, ARHGAP32, CAMK2D, STIP1, PRKCG, PTPRK, DOCK4, BNIP3L, ROBO1, GRIA4, PLXDC2, HTR1E, KIF13A, MBNL1, STXBP5, KLRD1, CEP126, PTBP2, CNTN1, PDGFC, PPP4R4, INO80D, EXOC2, SNTG1, ADGRB3, NCDN, HPRT1, SNX31, KCNT2, CHN1, ANKMY2, MAGI2, CNGB1, JUND, CHL1, TRPC6, SLC26A3, HNRNPLL, AFF2, BTBD9, DPYD, MCTP1, PTPN13, GNAS, ANKRD18B, MAML2, RFX3, SEMA3A, VSTM2A, FGF14, HSPB1, PELI2, ITPR2, PRKAR2B, XRN1, UBE2E2, SORT1, SFMBT2

Column: pone.0278155.s001.xlsx-Up-reg_DEG-L4
Genes (71): TSPAN5, PTGES3, GRID2, UBB, IL1RAPL1, HTR1E, MAPK10, ADAMTS3, ANKMY2, PCBP3, DNM3, MPDZ, TRHDE, FXR1, ADAMTS19, BNIP3L, PDGFC, CNKSR2, WIPF3, GPC5, ZNF706, TCF4, CEP126, GAB1, INO80D, GRM1, MKLN1, ATP2B4, PRUNE2, DHFR, LRRTM4, ZSCAN31, DPYD, MAP1A, RIT2, GRIP1, CBLN2, HP1BP3, LMO3, HSPB1, CERS6, CCND3, RGS6, SLCO3A1, DOCK4, GPM6A, CXXC4, TLE4, FGF14, PDS5B, SLC26A3, CLU, PDZRN4, SERPINI1, SDK1, EEF1A2, ARHGAP32, PLXDC2, PTPRK, HIBCH, ADGRV1, SFMBT2, HPRT1, CNTN1, COG5, RHBDL3, GDAP1, MPHOSPH8, ELK1, MIB1, PRKAR2B

Column: pone.0278155.s001.xlsx-Up-reg_DEG-L45
Genes (238): RIPOR2, PLEKHA1, DST, GUCY1A2, QKI, RALYL, FXR1, DRC11, ARHGEF12, SLC23A2, DAPK1, KIF13A, CHPT1, MAPK3, TMEM108, ADGRV1, TRERF1, HSPH1, MBNL1, GPM6A, LSAMP, MLLT3, ARHGEF28, CLVS2, MAPRE2, CDH20, MPDZ, RAPGEF2, STXBP5, SMARCA1, ANKRD18B, GRIA1, NRXN1, NOL4, NECAB1, RFX3, DNAJB1, INO80D, SOS1, PRKAR2B, BNIP3L, SMARCA2, LRRC4C, TCF4, ROBO2, NCAM2, SLIT2, RAB3GAP1, RUNX1T1, PRUNE2, BTBD9, P4HA1, LRRC7, PRNP, AFF2, KCNH7, CEP126, CDH8, GULP1, MACROD1, SPATS2L, MAP2K4, TRIM69, OPA1, DLG2, IL1RAPL1, EEF1A2, CNR1, DOCK9, COG5, CLU, MAP7, RALGPS2, FAM135B, EXOC6B, FGF12, CDHR3, SOX5, UHRF2, MAP4K5, GRM7, BLTP1, WIPF3, SDK1, ADAMTS19, DOCK4, ARHGAP32, RPS6KC1, USP24, CENPC, VSTM2A, USP47, OPRM1, TIAM1, DNM3, FGF17, TENM1, NCOA1, PRKG1, HIBCH, LRRTM4, TOP1, BAIAP2, ROBO1, NAA16, B3GALT5, EPHA6, GRM1, TMTC1, CHL1, CDK18, CSMD3, UBR5, CNKSR2, CSPP1, PEA15, LINGO2, RPS6KA2, RHOBTB3, ZNF638, LUZP2, FRY, PRKCA, GAB1, CNTN1, SHOC2, GRID2, SEMA3A, ADGRL3, SCAPER, TMEM132C, CACNB2, SHPRH, TNFSF13B, RAB27B, RIT2, APP, MACROD2, SPTAN1, RORA, LY6H, COL21A1, PBX1, NISCH, MAP4K3, INPP4B, RSPO3, GRIA4, TMEM232, GRIP1, RASA1, GLRA3, FER, CNTNAP3B, PAM, TIAM2, H2AZ2, DNAJB2, HSPB1, DPYD, ANKH, MSRA, FGF14, TRHDE, TRPC4, CNTNAP2, PPP3CA, PDS5B, EFR3A, AMPH, PTPRD, CXXC4, TSHZ1, AHSA1, MYT1L, SCN3A, DAB1, DCUN1D4, NEGR1, AK5, ZNF706, CSMD2, GALNT16, ATRNL1, OSBPL1A, BCAP29, DGKB, PEAK1, MYO16, GABRB1, PPP4R2, PTPRK, PLEKHA5, FAM13A, DGKG, PCDH15, ZNF451, CDH18, SMAP1, DYNC2H1, PTBP2, WHRN, GRIN3A, LCORL, SYN3, KCTD16, RGS6, NEBL, HP1BP3, CADPS, LMO3, BBS9, LRBA, SCN9A, ABCD4, IQCJ-SCHIP1, MCTP1, PDE4DIP, PLCH1, GPC5, GHR, MED12L, ANKRD6, PSIP1, MYCBP2, PPP4R4, ATP2B4, LRMDA, TJP1, ADAM22, NPY1R, ARL15, XRN1, SNX31, PTPN13, RIMS2, SH3GL2, HYCC2

Column: pone.0278155.s001.xlsx-Up-reg_DEG-L5
Genes (126): PRDX6, SRGAP1, PLXDC2, GRIA4, DNM3, PDS5B, HPCAL1, PNISR, LMO4, MAP2K4, MAGI3, PRKG1, TCF4, RARB, UNC5D, QKI, IQCJ-SCHIP1, OGFRL1, BNIP3L, GABRB1, LRBA, SDK1, YPEL1, ZBTB18, UBR5, CBLN2, KCNQ5, RFX3, ANO6, CHN1, ZNF680, CDH8, GRIP1, ARID5B, APP, HTR1E, RALGPS2, RHOBTB3, MAPK10, PKP4, MAP1A, ADGRB3, RPRM, SPOCK3, ROBO1, CDH18, H1-10, SLIT2, FKBP3, BBS9, CAPS2, FCHO2, AHSA1, GAPDH, CNTN1, CACNA2D3, OSBPL1A, PPARG, FAM13A, NAA16, CLU, TJP1, SH3GL2, MAPK8IP2, TFDP2, RAPGEF2, LINGO1, GREB1L, MBNL1, LRRIQ1, RASGRF2, LRMDA, FGF14, TENM2, MACROD2, COLGALT2, PTPRU, HSPA1B, DHFR, ADAMTS2, MEIS2, KCNF1, LSAMP, GPC5, PLEKHA5, CERS6, ZMAT4, NALF1, NEK7, GNAS, NEGR1, ITGA8, ARHGAP10, LRRTM3, RAB8B, CTBP2, RANGAP1, MAPRE2, SNX31, PELI2, MIB1, FKBP8, TSPYL1, CNKSR2, EFR3A, CACNA2D1, EEF1A2, DNAJB1, DMD, INO80D, RASGEF1B, CLASP1, WHRN, RERG, GHR, MYT1L, PLCB4, STARD13, TSHZ1, PRRT1, CXXC4, NXN, TPD52L1, CLVS2, SLC26A3, NCDN

Column: pone.0278155.s001.xlsx-Up-reg_DEG-L56
Genes (77): GIPC2, MT-ND5, SORT1, DLG2, JUND, LINGO1, MLF2, SLC4A10, HSP90AA1, MAP2, AKR1B1, GLRA2, CHL1, CDH8, DNAJB2, TMEM232, CDC42BPA, CADM1, CADPS, CRIM1, INO80D, ADGRB3, CAPS2, ARPP19, CDC27, RAB6B, SYT4, THRB, TFDP2, CACYBP, SESN3, BIN1, TBC1D5, RAB11B, SNTG1, PDZRN4, AKT3, CLU, HSP90AB1, NRG1, LUZP2, CADM2, ADGRL3, CFL1, PNISR, RAPGEF2, MMP16, LRRC7, ANK3, UBC, ANK2, BBX, RNF208, AGAP3, FEM1B, BSG, STAG1, AKAP9, DSEL, UBE2E2, KCNJ4, IRS2, ATRNL1, GNAS, GPM6A, POLN, CDHR3, MT-CYB, HIBCH, ADGRV1, LRFN5, CIT, PSD3, TYW3, CNKSR2, MT-ND2, FHIT

Column: pone.0278155.s001.xlsx-Up-reg_DEG-L56CCa
Genes (114): SATB2, DGKB, MAPK3, MAPK10, LRP1B, COX6B1, PKN2, MEF2C, FGF10, PRKAR2B, CDK6, SOX5, HSPA8, QKI, EEF1A2, PHYHIPL, ANKS1B, STIP1, SHTN1, AK5, SSBP2, GRIA4, HOOK1, TFDP2, GABRB1, RHBDD2, CNTNAP3, ROBO2, PDZRN4, HSPB1, DNER, CNIH2, GAPDH, CDH10, GRM7, SERF2, NBEA, HCN1, FKBP8, ATP5F1D, ATRNL1, PGK1, SOD1, RABAC1, ADAMTS19, KCTD16, CLU, PARP8, BZW2, PPARGC1A, CNTN1, FRMD5, SYN2, B4GAT1, STPG2, GPC6, NFIA, PSMB1, NKAIN2, NECTIN3, MAP1B, ATP6AP1, CACHD1, DNAJB1, CSMD1, AFF2, CNTNAP3B, H1-10, ST13, PRKG1, SESN3, PTMA, LY6H, UNC5D, CBLN2, CRYAB, RAPGEF2, NELL2, KCND2, UBB, SLC2A12, ADGRB3, SYNGR3, LSAMP, EIF2AK3, ARAP2, RFX3, GRINA, NRXN1, MAP2K4, HSPH1, DBN1, ATP6V1F, UBC, AMD1, AP2M1, HSP90AB1, LRMDA, TRHDE, DOCK4, ANK2, ADGRL3, RAB3A, PTPRK, TCF4, TSPYL2, ADGRV1, TMEM132A, NAV3, OSBPL8, PPP4R4, LRCH3, AMPH, PLEKHA5

Column: pone.0278155.s001.xlsx-Up-reg_DEG-L56CCb
Genes (97): INO80D, IKZF2, TRPC4, ROBO2, MAP2K4, LAMA2, PKP4, MCTP1, ZSCAN31, ITGA9, QKI, NCOA1, FAM135B, HSPB1, ARG2, MAGI2, SLC26A3, PBX3, DGKG, KIF13A, LMO3, SEMA6A, KCNIP2, RALYL, BTBD9, PLCL1, ADGRV1, CDH18, SNTG1, CBLN2, SPOCK3, HSPA1B, DMD, ADGRL3, RFX3, MBNL1, TRHDE, IL1RAPL1, GALNT16, PTPN13, MCUB, NR3C2, CNTN1, BNIP3L, MOXD1, PTPRK, RPS6KC1, AMPH, DPYD, TENM2, GPC5, RASGRF2, AFF2, TCF4, ATRNL1, GLRA3, GRM1, LSAMP, STIP1, RAPGEF2, ADAMTS2, MAPK10, SOX5, AK5, DIAPH2, DCC, BBS9, PLXDC2, AFF3, ANKMY2, EXOC2, GRIA4, TFDP2, CDH10, CNTNAP3B, INPP4B, CHL1, SCN3A, PLCG2, SYN3, CADM1, SEMA3A, EPHA7, LRBA, CADM2, MAGI3, CADPS, MSH4, TLE4, FSTL5, DNM3, GABRB1, FRMD5, CLU, IQCJ-SCHIP1, ROBO1, CLVS2

Column: pone.0278155.s001.xlsx-Up-reg_DEG-In-Rosehip
Genes (45): ERBB4, ZMYND8, PRKCA, PTPRD, SLC27A6, TCF4, LINGO2, SYN3, TUBA1B, CHORDC1, EPHA6, CLASP1, PPP3CA, UMAD1, USP48, CNTNAP2, LSAMP, SYT1, SOX5, CNTNAP5, PNISR, SLC8A1, RALYL, WWP1, GALNT13, KCNIP4, DCLK1, NRXN3, CLU, LHFPL3, HSPH1, MYT1L, SLIT2, KHDRBS2, EXOC2, HSP90AB1, STXBP5L, SYNE1, NCOA1, DNM3, AKT3, BNIP3L, PRKD1, SLC35F4, HSPB1

Column: pone.0278155.s001.xlsx-Up-reg_DEG-In-VIP
Genes (28): TUSC3, PDZRN3, CALB2, SLC9A9, ERBB4, HSP90AA1, MACROD2, ARHGAP28, TMEM232, SGCZ, APP, NKAIN2, PCDH9, SYNE1, DLG1, LRRTM4, NRG3, CELF4, EPHA6, GRIA4, CADM1, TCF4, CA8, TRHDE, CRB1, MAP3K5, ADGRB3, MEF2C

Column: pone.0278155.s001.xlsx-Up-reg_DEG-In-Reelin
Genes (35): GRK3, PCBP3, KHDRBS2, CADM1, NRG3, ATRNL1, ARHGEF3, ACTB, SYN3, LRRC4C, KCNIP4, ARHGAP18, RALYL, PCDH7, SHTN1, TCF4, SCN9A, CDH18, GDAP1, CNKSR2, PTPRG, GALNT13, TRPM3, SYNE1, PRKCA, DMD, CLU, SLC26A3, SDK2, SEM1, GAPDH, NRXN3, DLG2, ARHGAP28, CCSER1

Column: pone.0278155.s001.xlsx-Up-reg_DEG-In-PV_Basket
Genes (103): PTPRD, GALNT13, MLLT3, LRRC7, MACROD2, RAPGEF2, NBEA, ITPR1, CCDC85A, DLG1, LRBA, SHPRH, PLCE1, NDST4, CHSY3, PLEKHA5, GPC5, TCF4, LSAMP, SYN3, HIBCH, CADM1, LRRC4C, CLU, CNTN4, GABRB1, GPM6A, SLC24A2, PKP4, PCDH7, HGF, EDIL3, CNTN1, NKAIN2, SEM1, DYNC2H1, GRIA2, CHN1, RYR2, PLCB1, LUZP2, SLIT2, NRG3, UMAD1, ZNF385B, CTNNA2, SPOCK3, TCF12, EPHA6, PDE4D, RHOBTB3, CADM2, GAB1, GRIK2, RFX3, PPP4R4, RALYL, PPP3CA, SLC8A1, CSMD3, KCNH7, RPS6KA5, MT-ND5, LDB2, UPP2, GRIN1, HECW1, CDH18, KCND2, ADGRL2, LRFN5, CEP126, CAMK2D, ANK3, ZNF638, ZMYND8, OLFM3, MAP3K5, CNKSR2, SFMBT2, TRPC4, PRKG1, PRKD1, ADGRL3, ARHGEF12, SESN3, PALLD, EPHA7, NRXN3, CNTN5, SERPINI1, MAPRE2, MARCHF1, BNIP3L, FGF14, CERS6, CDK14, SYT1, SOX6, MEPE, DLG2, INO80D, MRPS6

Column: pone.0278155.s001.xlsx-Up-reg_DEG-In-PV_Chandelier
Genes (78): SLMAP, HS3ST5, GPRC5B, RALYL, TSPAN5, CADM1, TRPC5, EYA1, GABRB1, PTPRK, RUNX1, MPHOSPH8, CROCC, MT-ND5, RGS6, MT-ND4L, PDS5A, KCNQ5, PRELID2, PKP4, ERBB4, UBB, PTMA, GALNT13, CAMK4, NMT2, ARHGAP18, DOCK9, TCF4, RAD18, CAMK2D, MAGI2, KCNT2, RPS6KA5, SYT1, SND1, ABLIM3, BRMS1L, CCNG2, ARAP2, NLGN1, TRERF1, NCDN, CNKSR2, SOX6, CADM2, GUCY1A2, EDIL3, CNTN4, CHN1, NRG3, NAP1L2, NGF, THRB, YWHAG, PNISR, UBASH3B, CADPS, B3GAT2, TNIK, PDE4D, SYN3, PTPRD, CSMD1, PKNOX2, ATRNL1, EPHA6, MACROD2, SLC8A1, LRRC4C, POLN, SH3GL3, NIN, HSPA1A, KSR2, CNTN1, KCNQ3, STIP1

Column: pone.0278155.s001.xlsx-Up-reg_DEG-In-SST
Genes (59): BICC1, CSMD3, CNTN5, HECW1, SPATS2L, BRINP3, MT-ND2, MAGI2, CCNH, SPARCL1, NKAIN2, DCC, UNC5D, PCDH9, GRM1, RGS6, SGSM1, FLRT2, ADGRL3, MIB1, TCF4, CERS6, FUT9, ANKS1B, PRKD1, PRKG1, CCSER1, CNTNAP2, QKI, CADPS, IQCJ-SCHIP1, HSPA4L, RFX3, LINGO1, STXBP5, GNAS, RASGEF1B, ALCAM, CADM1, PTPRK, MAP2, MT-ND5, CADM2, HSP90AA1, LRRTM4, GABRB1, PNISR, OLFM3, MT-ND1, SSBP2, CNTN1, GABRA4, CHN1, CLU, TRHDE, LIMCH1, FGF14, PLEKHA5, RALYL

Column: pone.0278155.s001.xlsx-Up-reg_DEG-Ast
Genes (76): BACH2, NEO1, ARHGEF12, HSP90AA1, FAM107A, SESN1, CAB39L, ACTB, AKAP12, TMTC1, MAP1B, BCL6, PTGES3, SSBP2, CAMK2D, IRS2, DNM3, HSPH1, STAT3, SIK2, NPAS2, MRAS, TSC22D1, MAP2, HSPB1, MBNL1, SDC4, UBC, DKK3, AK3, FYN, BAG3, TLN2, IFRD1, DNAJB1, IL17RB, NDRG1, SIPA1L1, HSP90AB1, RIN2, SLC38A2, MED12L, EPHX1, MBNL2, TEAD1, PSAP, CLIC4, MARCHF6, EGLN3, SARAF, ERBIN, CRYAB, SAMD4A, ZFAND5, PALLD, MARK3, UBE2B, EEF2K, HSPA1A, CRIM1, FNDC3B, IGF1R, HSPA4L, LRMDA, HSPA1B, PMP22, CLU, MT-CO1, SASH1, UBE2D3, SQSTM1, RTN4, ZBTB16, CPEB4, TPD52L1, ASAP1

Column: pone.0278155.s001.xlsx-Up-reg_DEG-OPC
Genes (38): KIAA1958, ARID5B, PIP4K2A, UNC5D, PNISR, PARD3, RXRA, PDE4B, SEM1, CNTN3, CCNH, UBR5, HDAC4, EDIL3, KIZ, MEIS2, KLHL1, KCND2, HNRNPU, PGAP1, OSBPL1A, TMOD1, IL6ST, CDK14, CST3, HSP90AA1, FAM13C, KCNQ3, BCL6, ZNF608, ITGA8, FXR1, DNM3, NEBL, HSPA1A, HIBCH, KCNAB1, DST

Column: pone.0278155.s001.xlsx-Up-reg_DEG-Oli
Genes (48): DOCK1, FBXL7, DOCK4, CCNH, NPAS3, PEAK1, ELMO1, BBS9, TNKS, TBC1D5, SLC38A2, ANKRD28, MAP4K5, GNAO1, PDE1C, KIAA0930, KNOP1, L3MBTL4, PTPRK, WDFY3, ROBO1, STARD13, PEX5L, TANC1, BCL2, XPO1, ATG4C, WWOX, NFASC, KIF6, LAMP2, SPOCK3, AMER2, TCF4, NFIA, KCNAB1, CCP110, NCOA1, MEIS2, USP32, RUFY3, MARCHF1, DST, TMTC2, NFIB, CLMN, TLE4, QDPR

Column: pone.0278155.s001.xlsx-Up-reg_DEG-Mic
Genes (126): LAT2, SPIDR, PLSCR1, C1QC, STAT3, VTI1A, ETV6, SCIN, NFIA, JAK3, RNF149, MAP3K8, FTH1, VMP1, KCNMA1, ZFAND3, SIK3, SIPA1L1, ETS2, RAB7A, UBXN2B, REL, CMKLR1, SLA, ARHGAP6, IFI16, C1QA, RBPJ, RASSF4, SUCLG2, BMP2K, PIAS1, FNDC3A, SMCHD1, KIF16B, CD14, ST8SIA4, VSIG4, UBE2D2, CHCHD3, FAM13A, RUFY3, DPYD, TAF1D, RBM6, TMSB4X, UST, RALGPS2, TRPM2, DENND3, MYO9B, CERS6, FOXP1, GK, TTC7A, C1QB, LPP, DISC1, EPB41L3, TYMP, FCGR2A, LAPTM5, TCF4, TBC1D2B, ATR, ERC2, GOLGA4, RUNX1, RAB31, USP34, ATF6, HLA-E, CD74, ZC3HAV1, TRPS1, BASP1, USP15, TXNIP, P4HA1, BIRC6, MBP, DDX5, PTPN2, PRKCE, SRGAP1, FRMD4B, FGD4, UGCG, PRRC2C, NASP, GNA13, ELF2, CHD1, BABAM2, HIF1A, ASCC3, DENND1A, EPSTI1, RBM47, GPR155, SSH2, HCLS1, SDCBP, RAD51B, UBASH3B, FYB1, NPL, PCNX1, ELL2, RB1, TBC1D14, PTPRC, PIK3AP1, DOCK11, B2M, RFX3, CUX1, LARP4B, CYTH1, ZNF292, ZSWIM6, ABHD3, RNF144B, SAT1, CTSB, ARHGAP26

Column: pone.0278155.s001.xlsx-Up-reg_DEG-Endo
Genes (41): PFN1, CADM2, ID3, RPS11, PGK1, GAPDH, DDX3Y, TSC22D1, SYT1, CECR2, STAT3, SAMD12, SLC7A1, RPS23, DNM1, PHACTR1, NDRG1, RPL13, FTL, SLA, RPS7, MTDH, TMSB10, LRRC32, CDK17, BMP5, KCNIP4, LRRTM4, ANGPT2, BICC1, CNTNAP2, PDE10A, RPL11, MYL6, USP34, RPL6, ANKRD37, HIVEP2, PLEKHG1, RPS19, YBX3

Column: pone.0278155.s003.docx-0-Gene_Name
Caption: are relevant to schizophrenia such as neurodevelopment, synaptic connectivity, and mitochondrial function (summarised in **S2 Table**)  Descriptive summary of enriched differentially expressed genes.(DOCX)  Click here for additional data file
Genes (22): LRRTM3, SNX31, FRAS1, RAPGEF2, HIVEP2, RARB, NFASC, TENM2, NXN, ST3GAL1, LMO4, BNIP3L, IQCJ-SCHIP1, EFR3A, HSPB1, PRKCE, PHC1, TCF4, CCND3, CNTN1, CHD8, MICU1
